Paper: PMC5897904
Source: Rummagene, which extracts columns of genes from supplementary tables. Genes are given as human symbols even where the study used another organism, and not in the table's order.

Column: v1.xml-Table_1-Unnamed_1
Genes (43): TGS1, OLFM1, SLC7A9, KCNN4, WNT3, FBXO11, DYM, GPR37, MEMO1, VRK1, TNS1, MYO1E, SMYD2, HOXD11, LIMS2, IMPG2, PTPN23, AGAP1, ZNF622, HPCA, LRRC8B, DCP2, EVX2, ARHGAP18, ZBTB34, CCDC180, DET1, DGKK, LTA4H, DSC3, AAMP, PCBD1, ACAA2, EDN1, MAML2, CENPF, RBFOX1, LOXHD1, MAD1L1, FOXE1, PAN3, PLN, DYSF

Column: v1.xml-Table_2-Unnamed_1
Genes (38): CHRM3, CHM, SYN2, CYLC1, ZKSCAN2, NRXN1, ABAT, ATP1A3, RXYLT1, CEP70, TDRD3, GNAI1, SERPINB3, SP110, CDH10, KRT86, CETN1, ARHGAP6, XIRP2, AQP1, WFIKKN2, SLC4A7, ZMYND11, MRPS30, PPP1R12A, CHORDC1, SULT1C3, GRIA1, SELENBP1, ADCY10, SLITRK1, AUH, GCNT2, DGKH, ASCL1, APAF1, HS3ST5, PAM

Column: v1.xml-Table_4-Mapped_Genes
Genes (19): DYSF, ACVR1C, GRM3, CADPS, NPSR1, ABAT, IL15, RBFOX1, PCDH18, GRID2, SULT1C3, SCN2A, PCSK1, LOXHD1, EDN1, NLRP4, BCL2L11, ADGRE1, GRIA1
